Paper: PMC10141529 (part 2 of 2)
Gene lists read by software from the paper's tables and supplementary files (Rummagene). Names were converted to human gene symbols, whatever the organism studied; row order is not kept.

Column: mmc3.xlsx-Omin_vs_ENAS_DESeq2_allde_genes-gene_name; mmc3.xlsx-O_NF_vs_ENAS_DESeq2_allde_genes-gene_name; mmc3.xlsx-O_CAF_vs_ENAS_DESeq2_allde_gene-gene_name
Caption: Supplementary Table 3
Genes (1436): CKM, TREH, TM4SF4, RIBC2, ADRA2A, LGALS2, GPA33, AMH, DIRAS3, RGMB, RTP4, CATSPERB, TGM2, KRT5, TMEM236, ADAMTS9, CILP2, TMOD2, FOXD1, SBSN, IGFN1, TIGD3, WDFY4, WNT11, LMO2, CD248, SEC14L4, MGAT3, BATF2, IFITM3, NDST1, ADGB, XPNPEP2, PLA2G2A, DEPDC1, VIM, LARGE2, DAAM2, STMN1, CYP2C9, CERS4, TMEM179, CA8, DSCC1, LRRC70, LAMA1, COL17A1, MRAS, HEPHL1, CD177, CIDEB, LANCL3, GPR87, MYO7B, MFAP2, FABP3, MESP1, GRM8, SERPING1, PGCKA1, RENBP, OTULINL, SAMD9, ST6GALNAC1, JAML, NWD1, C20orf202, ACOX2, MYOM3, CACNA2D4, DMRT2, FGF22, CBLC, SOX6, SCML4, EREG, SPARC, FZD9, MMP14, C3orf85, BRSK1, KCND1, TUBB2B, CDKN2C, C1orf105, XAF1, MALRD1, XCR1, ANXA8L1, NYNRIN, UNC13D, SYNE3, BLVRA, WFIKKN1, C2, CALB1, CYBB, TLR3, F13A1, MYBL1, SKA3, PAQR4, SNX22, ITPKA, CDHR5, TNFSF9, KLK10, C4BPB, BEND7, ATP1A3, CENPH, LTF, NKPD1, PSMC3IP, ADARB1, CAMK1D, ITGA6, CST7, TMEM176A, NEURL1, ADIRF, ANKRD40CL, PIK3IP1, CLIC3, UGT2B7, SLC6A4, KNL1, ACBD7, C11orf86, LEFTY1, CYP3A5, SFTA2, MAP1A, FAM131C, ALDH1A3, CRYBG2, KCTD16, LTBP2, WDR62, ALPP, CLDN2, ZCCHC12, RBP2, IGFBPL1, KLK12, MNMIP1, SYNC, LY6G6C, TFR2, AKR1B10, PDGFRA, CADM1, ATOH1, BCAM, FZD8, FOLR1, VSTM2L, FGF9, SNX10, PKLR, SUGCT, KLHDC7A, TGM3, CDKN2D, PLBD1, PDGFC, CCDC85A, NHERF4, KRT7, DYNC1I1, SERPINA7, TMEM176B, ST3GAL4, KIF15, CAPN6, GAST, STXBP1, MGLL, LAMB3, TEAD2, CLMP, FKBP5, GPRC5C, SYTL5, SEMA6D, ZBTB38, PCDHAC2, CYP3A4, PLPP1, SLC2A5, CIDEC, KIAA0319, DPYSL3, KCNJ3, ALDH3B1, PTTG1, OLFM2, SPON1, PDK4, SLCO3A1, PTGDS, ABCA1, SYNGR1, CYP4F2, PKD1L1, MAOB, GPR15LG, AKAP12, ANOS1, PEG10, AGT, MUC5AC, FGF23, GPR3, LRRC32, FANCB, NRIP3, KRT16, PDZK1IP1, MDK, CHAF1B, ATP6V1C2, HCN1, RASGRP3, BCL6, MLXIPL, HSD11B2, TMEM253, TFEC, TBC1D10C, CYGB, VILL, MYH15, HLA-DMB, PTPRZ1, TMCC3, SLC39A8, RELN, ARNT2, ALS2CL, MALL, MTCL1, SNORC, CHRNA5, FABP1, KCNN4, IL1R2, CCDC175, RAB7B, GYPC, DOCK8, LGALS9C, EGR4, SLC29A4, UGT2B10, EFNA3, FADS6, HPX, SIDT1, GLRA2, DBNDD1, IFI16, PDLIM7, PDZRN3, TMPRSS11E, CLSPN, SLC5A9, NOSTRIN, FGD2, GBP2, KRT4, GINS2, TCEA3, CYP4F12, JADE2, PPP1R1B, XKR9, NUP210, LAMA4, NOX1, CD22, CES3, ADH4, ISL2, FBXL16, SLC13A3, SPON2, HSPB1, FAM163B, NEB, ZNF185, CASQ1, MFAP3L, ATP1B1, MAP6D1, KLK1, ERP27, CITED2, TNFSF15, CMPK2, ATP1B2, RAB39B, CAVIN3, IL1RN, OLFM4, S100A3, ZBTB7C, EPHB1, XG, HSD3B7, TRHDE, AIFM3, FOXD2, TRIM40, LIMS2, TUBB2A, ACVRL1, C1QTNF5, FRMPD3, MPO, C6orf141, TRIP6, UTRN, EFCAB5, PHGR1, ANO7, CORO6, PRDX5, SPTLC3, RAB15, OR10H1, UNC5CL, ADCY7, PAPPA, SCEL, LYPD3, OXCT1, C19orf33, NRCAM, CASP5, MS4A8, HMOX1, FCGRT, HORMAD1, SAMD9L, CACNA1C, KDM4F, SIX1, NUPR1, ETV5, KCNK13, PKDCC, TSPEAR, ABCA12, FRMPD1, CDKN2B, ALOX5, SFTPA2, CRB2, IFITM2, GNAS, TMIGD1, PAX6, TSPAN1, TMEM265, EVI2B, MUC20, DPT, BMP1, COL28A1, AKR1C2, S100A9, PARP15, SYT8, SNAI3, SULT1A4, RLBP1, AGXT, MSLN, PADI1, TFF3, DMBX1, FSCN1, NXPE1, CEL, PGAP1, FER1L6, RHBDL2, ITGAX, MCUB, CSMD3, TLR1, MYBPC1, TSPOAP1, LTK, S1PR4, SLC30A4, CPNE5, HYAL4, GPER1, FGD3, KPNA7, EDN1, KCNE4, TNNC2, KANK3, BRINP2, CHGB, CBLN3, PTGFR, BMP6, CACNB4, GUCA2A, PPP2R2C, TTC7B, BMP8B, CAPN9, ZBED2, CLMB, ST18, PRSS1, UGT1A7, SSC5D, ELFN2, LRRC26, ALDH1A2, PTK6, CECR2, MEX3A, ARID3A, STING1, JPH2, NGFR, GREM1, ETS2, LRATD1, VAV3, PCDHGA1, RAB38, NAV3, BDKRB2, ZNF775, APOBR, MILR1, VGLL1, TSPAN5, NLGN2, BTN1A1, CHP2, DLL4, CDSN, LMO4, BCO1, OSBPL6, FOSL2, SLAIN1, UPK3B, PRR15L, GPR63, CHADL, SLC4A10, ASTL, IGFBP5, TENT5B, CWH43, MYH14, DAB1, ANXA2, PGF, SCML2, ACSM3, ETV7, AQP8, PRAF2, TMEM150B, NCF2, TWIST2, PLA2R1, GPRIN2, CCDC88B, LAPTM5, MAPK8IP1, TRPM6, RNF186, GBP4, TMEM229B, C15orf62, TNFRSF6B, AKR1C1, ITPR2, ZNF385A, MYO1A, LY6D, KRT20, MUC1, KCNC3, SORCS1, ST6GALNAC2, CSTA, CCDC74B, LCP1, MANEAL, H1-10, DAPK1, CEACAM8, EDNRB, SMPD1, PPP1R14A, LGR5, NRTN, CCDC9B, MFNG, RHCG, SMOC2, RTN4R, ZNF69, ADAMTSL1, GPR137C, AGR3, DCBLD2, C1QTNF12, PTP4A3, RNF112, FOXN1, DNAH12, ISG20, OTUD7A, ABCC2, CD36, RUMY1, CYP1B1, CERKL, CHRNA1, EGFL6, B3GNT8, CD38, BRICD5, SACK1A, MYCN, HTR4, ALPI, EYS, SPEG, SLC7A9, TACSTD2, PALM3, ZC3H11B, SHC2, NCAPH, DAB2, CES1, TM4SF20, GCNT4, FRMPD2, TMEM191C, NTS, TNMD, TBKBP1, CAPG, ALDH3A1, ALDH3B2, GPRC5D, DAO, SERPINA3, VSIR, NXPE2, SP4, PSAPL1, ADGRG7, CARD16, PRICKLE2, CD109, SECTM1, ITGB7, CA6, ADGRF1, ALOX15B, COL5A1, COL1A1, MGAT5, SYNE2, SOCS2, LRIG1, LGALS3, KLHL30, AMIGO3, ANPEP, PROM2, PRR9, MMP2, NIN, MMP28, GUCA2B, SMPDL3A, SLC30A3, SLC16A6, UNC13C, CLGN, NRAP, CA1, NTSR1, PRKACB, PDE3A, NR3C1, AXDND1, IL3RA, PCDHB14, PLA2G4D, BEX5, SULT1A1, NFAM1, PRAP1, FAM151A, GRAMD1C, FGB, ABCC11, RXRG, TRIM31, APOL1, SUSD3, TMEM252, SLC52A1, SELENBP1, INPP4B, PDCD1, APLP1, CREB3L1, HHLA2, TFEB, SIT1, MSI1, RAET1L, REEP2, FSIP2, RASGRP1, NUSAP1, TLE2, ADH1C, C2CD4A, TCN2, RTL5, CXCL1, ZNF750, PDE4C, NR0B2, CALY, LIPC, TMEM213, POLN, FBXO2, DSG4, ZNF711, GPRC5A, SLC15A3, SULT1A2, ADAMTS5, BAIAP3, PRR11, CBR3, NTN5, FBXW10B, SYNPO, TCF19, FBLN1, TPPP3, CD302, STARD9, MYO15B, CCDC60, CYP2C18, DKK4, GPC3, BHLHA9, SLC16A3, ADH6, ZNF488, CARD6, GPRC5B, SLC17A4, CRIP1, BCL2L15, COL6A2, ATP10B, ICAM5, GCNT2, PMFBP1, GPR37L1, COL27A1, UCP2, SERPINA1, CFI, SLFN11, TM4SF1, KCNK10, SPNS3, OIP5, ATP8B3, KLHL34, TEKT5, CLDN10, SAMD14, ZNF618, PDE6A, ST3GAL5, FAM131B, RNF39, DUSP4, LCN2, TCN1, REPS2, PLAAT4, PTPRO, KCNT1, SLC17A7, MUC17, LRRC73, GNA15, PHACTR3, PCP4L1, PLAC8, PITPNM3, CYP3A7, PPP1R3G, PAQR8, RIN3, PSIP1, APLN, ITGB4, ASF1B, TP53INP2, RIMKLB, GRIK4, PBLD, IGDCC4, HR, NT5M, GAD1, RADIL, CTCFL, ADM5, MELTF, PLCL2, SPAG8, FREM2, TTC39A, MUC16, EDN3, COL3A1, FRMD4A, MCOLN3, PRSS56, TRNP1, SLPI, SLC3A1, ODAM, DACT1, KLK4, TERT, CSMD2, SLCO1B3, PCOLCE, HES5, SEC16B, MYOM1, VWA5B2, CNGA1, SULT2A1, DACT3, NME1-NME2, ANKRD45, ACE2, KRT84, PLLP, ERN2, PGBD5, DNAAF9, PRSS35, EFR3B, NPY4R2, CD164L2, FYB1, EFNA2, ESRRG, FRMD5, GBA3, MEGF6, TIMP3, DYRK3, TMEM74B, MNS1, MMP19, CAPN12, SLC25A34, HEY2, GGT6, CDH16, GPT, CAMK2N2, ANGPT1, VGF, CD24, KLF2, CYSRT1, REG3A, PLEKHS1, MAPK11, IRF9, FAM47E, NFE2, LIPH, SMPD3, ABCB11, SERPINB5, CXCL2, VSNL1, CREG2, DSC2, AK4, GPR161, KLC3, SPTB, HOXA7, DQX1, HDAC9, VANGL2, ASPRV1, ATP2A3, CIB2, GUCY1B1, HLA-DOB, ATP6V0A4, SCARA5, KRT38, FETUB, TRIM22, LAMP3, SERPINB2, MUC5B, WFS1, CASP1, PRICKLE1, C3, ACP3, EDN2, ABCG2, NOS2, PIGR, APC2, SEMA4F, GDPD2, ZNF467, HLA-DRB1, CDCA7L, FGF18, PF4, LHX1, RUMY4, PIK3AP1, FYB2, SSUH2, THRB, DDX60, NFATC4, CHN2, ITGA1, PNLIPRP2, CST1, FLRT3, MXRA5, SOCS3, EVPLL, UTS2, EPS8L1, KRT74, MUC4, AMN1, DIO3, KRT17, L1CAM, KRT6A, CD44, ZNF219, INPP5J, AHNAK2, DPY19L1, GZMB, GRK1, COL6A3, RCN3, SYNM, KLK13, GJB4, KCNH6, ALDOB, SFN, MB, L1TD1, CLIC5, ENO2, VASH1, NPB, PDZK1, PGM2L1, P2RY6, GAMT, TRANK1, CLIP4, TP73, ZBP1, DSCAM, DACT2, RBM24, TGFBI, CPN1, ARHGEF4, LRRC36, IL2RG, COL1A2, CLDN18, SLIT1, SCD5, SLC16A10, IL17D, SPDEF, KYNU, TMC5, SDCBP2, IL6R, LZTS3, B3GALT5, MYL3, AURKB, TMEM92, PRSS33, NINJ2, KANSL1L, DLX2, FGF20, ROGDI, FGF19, CHRD, ZNF563, ACER2, ARHGAP20, CAPN14, TM6SF2, CDHR1, TFAP2C, BDH2, RETNLB, TEX19, UPK3A, COLGALT2, CDCA7, KCNK17, TMEM37, AADAC, SLC35D3, KRT80, KRT81, EMP1, FIBIN, C6orf15, CEACAM7, DENND3, TINCR, PHEX, GLT8D2, MATN2, CORO2B, HSBP1L1, PROS1, FBXO27, KLK15, ZDHHC11B, SLC6A14, CDK5R1, PIWIL2, IL12A, PLAU, SPMIP6, LUZP2, COL8A1, FAM3D, GGT1, MYOF, KRT23, CNTD1, CCNE2, TMEM140, HMGCS2, EFNB3, FXYD2, NBPF4, SERPINA6, RNF182, XRCC2, SCN4A, INHBA, CD244, ANKDD1B, KRT86, SLC28A3, TRPM5, DCXR, ITGB3BP, DAPK2, ADAMTSL4, PI3, SLC26A2, NAB2, MUC12, YPEL1, CCDC170, MAK, IL10RA, RCOR2, CASP10, SLC6A12, TFF2, C9orf57, THY1, NEU4, NANOS1, NRARP, MDFI, CORO1A, S100P, CCR1, TMEM238L, MYBPHL, CLCA2, LRRC66, TCF21, CHN1, TRIM7, CCDC188, SCARA3, CDA, FGF3, PRF1, IGFBP6, UMODL1, SLC51A, SPMIP4, CEACAM6, PKHD1, TMC6, MGP, KLRG2, IZUMO1R, TREML2, COX6B2, EME1, GPD1, SH3GL2, SEMA3B, SLC30A2, ZCCHC18, UGT1A3, CR2, NQO2, AQP1, SVOPL, LDLRAD4, ZMYND15, GJA3, GAL, SLCO2B1, NDRG2, TRABD2A, SLC23A1, PHLDB2, TRPM8, FABP2, TLCD2, GPAT3, SLC39A5, DUSP5, SACK1E, GDPD3, ABCC9, SLC6A9, S100A4, CYP2B6, ADAM22, RAB3IL1, ANXA1, LCN12, ELOVL7, SEMA5A, VNN1, INMT, ARHGAP30, PLCG2, PCYT1B, LAMA3, LRRC2, TMSB15B, SFRP5, SLC38A5, UGT2B15, CA2, MAB21L3, APOBEC1, CALML3, DNER, IL1RAPL1, CTSE, TNFRSF10C, SYN3, EGR1, SMIM5, DSG3, CSPG5, KIF11, GABBR1, CDHR2, FAM178B, LYPD8, APOA1, PTAFR, FUT6, CACNG4, KIF5C, TIE1, CRIPTO, ASB4, RCAN2, VSTM5, KIRREL1, GABRA2, MAPT, SMIM10L2B, CXCL3, TUBB3, ATP12A, ALPG, SULT2B1, SLC51B, PTPRU, SULT1B1, SLC47A1, ATOH8, LGR6, SLC7A4, PLXDC2, FAM171B, ROS1, SPTSSB, HSD17B2, SARDH, PLA2G7, FAM86B2, LPAR1, SERPINB8, ABLIM3, APOL3, TYMP, S1PR2, CTSS, SELPLG, C1R, FNDC10, RRAD, SYT11, VWCE, FOXN3, PGC, CLCF1, CTXND1, PADI2, KNG1, RFLNA, CAPN3, MMP7, PSCA, KRT6B, RASA4B, PCP4, HPN, WDR54, S100A2, IFITM1, COXFA4L3, TMPRSS5, KLK7, EHF, BRIP1, PPP1R14C, ADAMTS15, DMKN, PON3, DMBT1, ALDH1L1, LRRC61, CXCR3, DPYSL2, BTNL3, SLC39A2, SYT17, GCNT3, MICAL2, CLCN1, TOP2A, MSX1, SLC6A19, CHD3, CDH13, SLC26A3, LGALS9, IL37, TMEM151A, AKAP19, BTNL8, MT1H, GPRIN3, BCL3, SDR16C5, FREM1, UBE2L6, RAPGEF3, MEP1B, VENTX, KRT37, LGALS9B, FEZF1, MOGAT2, SPINK1, DLX3, ARL14, HPGD, NRGN, MAT1A, ISM1, AKAP4, COL16A1, KLK11, PLA2G2F, MUC13, ZBTB47, PCK1, SLC44A5, FRMD3, PDGFA, NDRG1, TAF9B, CPNE7, TNFSF13, XKRX, HSPB8, NPY4R, PLB1, NDP, TFF1, CKB, C4BPA, PTPRH, KIAA2012, CCDC148, RDH5, SPINK4, CHI3L1, FBXO43, EPSTI1, RASAL1, KRT78, SNCG, CYP2W1, KLHL13, ID2, RASL10B, ERCC6L, PCSK1, LMTK1, NEIL3, CEACAM1, DBNDD2, DHRS9, BICDL1, FBLN7, CFTR, DCN, PRSS2, SLC1A4, MYL9, CFB, CABP5, LRRC19, LHX4, DLG4, TMEM54, VSIG2, DKK1, WDCP, XDH, ENTPD5, RIMS3, UGT1A1, CKAP2L, VRTN, NPTX2, PDE5A, ENPEP, ADGRF4, RARB, GPR55, FXYD3, BCL2, LHFPL7, HMCN1, GLP2R, HES2, NPTXR, ALDH1B1, CREB3L3, FAXC, UPK2, SLC44A4, PXDC1, CLN3, NR1H4, EGR2, BUB1, SLC10A5, FAXDC2, RAD54L, FUT3, UGT2A3, NOXO1, MACROH2A2, THBS2, REG4, FAM114A1, ANKRD2, SAMD13, ATP8A1, COL15A1, HLA-DRB5, KIF12, AREG, IL1B, EPHB6, NTRK2, BCAS1, INHBB, CD300C, WIPF3, PNPLA1, CCN6, EPB41L1, GATA2, SLC22A11, ID4, DEFB1, TTBK1, CEMIP, GPR78, SPOCD1, CYP11A1, IFI6, SLC14A2, ERVMER34-1, GJB3, SNCAIP, NODAL, BSN, PHGDH, SCG5, ENTPD8, ISLR, TMEM221, POU2AF3, KCNK9, MXRA8, C1S, IFIT1, AOX1, SLC16A5, TNNC1, RNF157, SLC16A14, FRMD1, CNFN, PSORS1C1, MAGEA4, SLC45A1, TMBIM1, CDC42EP5, SCARF1, ATOSB, OAS2, KRTAP3-1, PTPRN2, LOXL4, C1orf54, ARMH4, NXPE4, TFPI, PSTPIP2, CENPI, CCN2, ADAMTS2, SLC9A3, MFAP4, PTPRR, KCNMA1, TMEM47, CEACAM5, IGFBP3, DGKA, RFESD, KLK3, ANK1, NREP, ABTB3, REN, IL31RA, PMEPA1, TMEM191B, TRPV3, TPPP, LDHD, NAALADL1, UGT2B17, SRPX, SLC13A2, PCSK7, DHDH, COL11A2, RUNDC3B, MTMR11, PCDHAC1, CD55, LUM, CBLN1

Column: mmc8.xlsx-DEG_marker_genes_SMC-gene_name; mmc8.xlsx-expr_values_marker_genes_SMC-gene_name
Caption: Supplementary Table 8
Genes (210): MB, SAMD9, FCGBP, AGR3, CALB1, POLR2A, HPSE, VSIG2, CD70, NXPE1, HSD17B2, SCN9A, SLPI, TMIGD1, MSLN, ZG16, CEACAM7, ID3, GUCA2A, OTOP2, EIF3E, KRT23, ANKRD28, SERPINA1, RPL8, RNASE1, PCSK1N, PIGR, BEST4, TNNT1, CD109, SLC28A2, CXCL2, XAF1, RPS20, GPT, IGFBP6, ITLN1, SULT1A2, AKAP19, RAP1GAP, IFITM3, PERP, RPS3, MT1G, MUC1, HOXD1, LEFTY1, NPDC1, BST2, PLAAT3, CXCL3, GGH, SCG5, PLAAT2, TCIM, PI3, H1-2, ASS1, KRT6B, COMMD6, TBX10, CWH43, REP15, RPL23, SPRR3, CCL20, SCGN, PPDPF, A2ML1, HRCT1, SLFN11, RPL7, HMGCS2, MS4A8, GUCA2B, ST6GALNAC6, EBP, PKIB, MGST1, CCDC80, CRIP2, IFIT1, CHP2, RAMP1, TACSTD2, SPINK4, CA2, CA4, GPX8, IFI6, FABP1, MX1, RSPO2, GDPD3, CEACAM1, KRT6A, RPS24, TFF1, MUC6, RBP1, SLC51B, KLC3, IL32, COXFA4L2, CTSE, LYPD8, CLDN23, ST6GALNAC1, CDA, AOC1, MUC5AC, EEF1D, SPINK1, PLIN2, INSM1, TPSG1, CLCA1, ETV1, TRIM7, CKS2, BEST2, EGFL7, ULBP2, CA7, AQP5, CD177, CYCS, CA1, IMPDH2, RPS4X, MT1H, RPS7, ADH1C, PHGR1, CRYBA2, OTOP3, ANXA13, JCHAIN, NXPE4, KLK1, WNT7B, MT2A, SPIB, AQP8, IFI44, NPB, MS4A12, SELENBP1, MT1M, AQP3, NXPH4, FXYD3, STRAP, NEURL1, GSN, SRI, ANXA1, PSTPIP1, DPEP1, ZNF385A, EDIL3, RPL21, UGT2B17, SLC26A3, ADAMDEC1, ST3GAL4, CPM, PIWIL1, IFI27, PRAP1, C8orf33, ID1, MT1E, ENTPD8, NMU, SMOC1, NDUFA13, UGT2A3, CLEC18A, CST3, MMP7, EREG, SLC4A4, RPS21, PLAC8, COL6A1, CD9, SOCS2, CEACAM6, KLK12, CSRP2, ANKRD36C, CLCA4, PMP22, PTGDR, SCGB2A1, MT1X, CREB3L1, B3GNT7, MYOM1, TRIM31, TGFB1, USF1, REG4, LGALS2, PLA2G10, KRT20, GNA15, CCL26
